Paper: PMC2687074
Source: Rummagene, which extracts columns of genes from supplementary tables. Genes are given as human symbols even where the study used another organism, and not in the table's order.

Column: v1.xml-Table_2-Unnamed_3
Genes (17): MACO1, DNAH11, LPL, ABCA1, CELSR2, CETP, LIPG, ABCG5, TRIB1, GCKR, MLXIPL, LIPC, LDLR, DOCK7, HMGCR, NCAN, APOB
